Paper: PMC9822512
Source: Rummagene, which extracts columns of genes from supplementary tables. Genes are given as human symbols even where the study used another organism, and not in the table's order.

Column: molecules-28-00025.nxml--Metabolite
Caption: 1Z7G; GDA: 2UZ9 [65]; NT5C1A: no protein structure temporarily. The results were listed in **Table 5**  Molecular docking results determined by SYBYL-XHypoxanthineXDHPDE3APDE5AADKENPP1ADAPNPNT5C2AK2IMPDH2CANT1HPRT1GDAXanthosineXanthine
Genes (13): ADA ADK AK2 CANT1 ENPP1 GDA HPRT1 IMPDH2 NT5C2 PDE3A PDE5A PNP XDH
